Paper: PMC6488090
Source: Rummagene, which extracts columns of genes from supplementary tables. Genes are given as human symbols even where the study used another organism, and not in the table's order.

Column: pone.0216155.s001.xlsx-All_SNPS-Unnamed_10; pone.0216155.s001.xlsx-Function-Gene
Caption: significantly different allele frequencies. A list of all the tests can be found in **S1 Supporting**  (XLSX)  Click here for additional data file
Genes (34): ACE, AKAP10, APOE, CADM2, CALU, CAMTA1, CASR, CHMP1B, CNR1, CTBP2, CTCFL, DCAF5, DNAJC1, EXOC4, GABRA5, GABRG3, H1-3, IFNAR2, IL15RA, KCNK9, MAPKAP1, MMS22L, PALS1, PML, PPARD, PPARGC1A, RHBDL3, SLC22A4, SNAP25, STK24, TPH2, WDPCP, ZCCHC7, ZMYM2
